Source: Rummagene, which extracts columns of genes from supplementary tables. Genes are given as human symbols even where the study used another organism, and not in the table's order.

Genes (586): ABCA1, ACE, ACO2, ACSL4, ACTB, ACTG1, ACTR3, ADAM17, ADAM18, ADAM19, ADAM9, ADAMTS7, ADIPOR1, AEN, AFF2, AGAP2, AGGF1, AGPAT5, AIRIM, AK9, AKNA, ALDH5A1, AMACR, AMIGO1, ANKDD1A, ANKS1B, ANO5, APBA1, APOBEC3F, ARHGEF10, ARID5B, ARL10, ARSI, ASAH2B, ATG2A, ATP11C, ATP1B2, AXIN2, B4GALNT3, BAZ1A, BCAT1, BCL2L11, BCL9, BCOR, BEND7, BFSP1, BHLHE40, BLOC1S6, BMAL1, BMAL2, BMP5, BRME1, C1D, C7orf57, CA11, CA12, CACNA1A, CACNA1F, CACNG7, CALU, CASP6, CBX6, CCDC121, CCDC87, CCNE2, CCNI2, CCNT1, CCSER1, CD36, CDC26, CDH10, CDH19, CDH24, CDK4, CDK5R2, CDKN2B, CDKN3, CDON, CDS1, CEBPA, CEBPG, CELF4, CENPQ, CFAP68, CFAP92, CFAP95, CFDP1, CGNL1, CHAC1, CHGB, CHIC1, CHL1, CHRM4, CHRNA9, CHST11, CHST14, CHST15, CIMAP3, CLCNKA, CLDND2, CLIP2, CLIP3, CNIH2, CNRIP1, COBLL1, COL21A1, COL2A1, COPZ2, COTL1, CPEB3, CPEB4, CPM, CPT2, CREBL2, CRLF1, CRYAB, CSDC2, CSPG5, CTSK, CUL9, CXCL16, CXCL5, CYB5A, CYB5B, CYP1A1, CYP26B1, DAAM1, DCDC2, DDTL, DDX21, DEAF1, DENND1B, DENND4A, DIXDC1, DKK1, DLX1, DLX2, DMRTA2, DNAAF8, DNAH5, DNMT3B, DRC1, DUSP19, DUSP2, DUSP6, DYSF, E2F1, EBNA1BP2, EDN1, EFNB3, EID1, EIF2B2, EIF4E, EIF4E3, ENC1, EPB41L5, EPHX4, ERN1, ESRRG, ETS1, ETV4, ETV5, EXOSC7, FAABTP, FABP5, FAM162B, FAM167B, FAM171A1, FBXO21, FBXO32, FBXO38, FEN1, FERMT2, FITM2, FKBP2, FOLH1, FOXA1, FOXF2, FOXO4, FOXP2, FRZB, FXN, FZD2, FZD9, GABPB2, GABRA3, GABRG2, GALC, GALNT6, GAP43, GCG, GCHFR, GDA, GDF11, GDF15, GDPD1, GFI1, GIPC1, GJC2, GLCCI1, GMCL1, GMFG, GNB1L, GNG11, GNG12, GPR155, GPR162, GPR173, GRIA4, GTF2A1, GUF1, H2BC11, HAP1, HBEGF, HCK, HCN2, HDDC3, HERC3, HIP1, HIPK1, HIPK3, HK2, HMGA2, HMGCS1, HMSD, HOMER3, HOXA3, HOXA7, HOXB4, HOXB5, HOXB7, HOXD13, HOXD8, HOXD9, HPCAL4, HPRT1, HR, HSD11B1L, HSD11B2, HSD3B7, IDI1, IGF2, IGFBP3, IGIP, IL2RB, IMPA2, INCA1, INPP4B, INSR, IQSEC2, IRAK1BP1, IRGQ, IRX5, ISL1, JAKMIP2, JAM3, KASH5, KAZN, KCNAB2, KCNJ4, KCNN4, KCTD11, KDM1B, KDM7A, KIAA0319, KIF13B, KIF20B, KLF10, KLHL36, KRCC1, KTI12, L3MBTL3, LACTB, LAMP5, LBH, LGI3, LGSN, LHX4, LHX6, LHX8, LIMCH1, LIMK1, LIPT2, LIX1, LONRF2, LOXL1, LOXL4, LRRC37A3, LRRC43, LRRK2, LRTOMT, LYPLA1, MAMSTR, MAP3K1, MAP3K10, MAPK9, MB21D2, MBLAC2, MBNL3, MCTP1, MED8, MEGF8, MFAP5, MGMT, MICAL2, MIMS1, MLF1, MLLT3, MMAB, MMP10, MNS1, MROH8, MRPL37, MRPS14, MRPS6, MSI1, MST1, MT-ATP8, MT-ND6, MTFP1, MTMR11, MVD, MVK, MYC, MYCBP, MYL12A, MYO1F, NANS, NAPEPLD, NCEH1, NDRG1, NDUFA1, NEBL, NECAP1, NEU1, NFASC, NFS1, NHLRC1, NIFK, NIP7, NLE1, NLGN4X, NMNAT2, NOC3L, NOMO2, NOMO3, NOTO, NPFFR2, NPL, NPTX1, NQO1, NR4A3, NRGN, NRN1, NT5E, NTNG2, NUB1, NXPH1, NXPH3, OPN3, OSBPL8, OSTN, PACSIN1, PADI2, PAQR8, PARD6B, PCDH10, PCDHA5, PCDHGA10, PCMTD2, PDE6D, PDGFRA, PGF, PGGT1B, PHTF2, PIANP, PIBF1, PIK3R3, PIPOX, PITPNM3, PKD2, PLAT, PLAU, PLEKHA2, PLEKHG4, POC1B, PODNL1, POF1B, POLR2A, POM121L2, POMK, PPARA, PPL, PPM1K, PPP1R10, PPP1R16B, PPP1R3G, PRDM9, PRKAR2A, PRPH, PRR18, PRRT4, PRRX1, PRSS23, PSKH1, PSMA4, PSMB10, PSPC1, PTCH1, PTGES, PTGFRN, PTPN12, PTPN2, PTPRK, RAB2B, RAB30, RAB8B, RAC3, RASD2, RASGEF1C, RASSF8, RBM24, RFK, RGS10, RGS16, RGS9BP, RHOH, RHOQ, RHOU, RHPN2, RIC3, RIN2, RND3, ROBO1, RPF2, RPIA, RPS6KA2, RPS6KB1, RRAD, RRAS, RSPH9, RSU1, RTN4R, RUMY3, RUNDC3A, RYK, S100A13, SALL1, SCG2, SCG3, SCN9A, SDC4, SEC61B, SGMS2, SH3BP1, SH3RF1, SHB, SHROOM2, SIRT5, SKA1, SLC11A2, SLC18A3, SLC25A21, SLC29A3, SLC33A2, SLC39A11, SLC47A1, SLC4A8, SLC5A5, SLC6A11, SLC6A6, SLC9A3, SLFN11, SMAD1, SMARCA2, SMPD1, SNAPC3, SNCB, SNRPD3, SNX11, SORBS2, SPATA24, SPEF1, SPRY1, SPRY2, SPRY4, SPSB4, STAG3, STARD4, STAT5A, STK32C, STX1B, STX8, SULF1, SYAP1, SYCE2, SYCP2L, SYNE3, SYNPO, SYT14, SYT2, TBX2, TCAP, TCEAL3, TCEAL7, TCF15, TCHH, TCIRG1, TCN2, TCP11L2, TEAD1, TEF, TEX14, TEX22, TFPI2, TGFB3, THBS1, THOC6, TIAM1, TIGD2, TIMP3, TLCD2, TLX1, TMEM119, TMEM145, TMEM161B, TMEM169, TMEM201, TMEM255A, TMEM86A, TMSB4X, TMTC3, TNFRSF19, TNFSF4, TNFSF9, TPM1, TSEN15, TSLIG3A, TSNAXIP1, TTC19, TTC34, TUSC3, TYMS, UGT8, ULBP2, UNC13D, UPP1, UQCC4, VAMP3, VGLL2, VLDLR, VPS39, VWA5B2, WDR31, WDR4, WDR41, WNT11, WNT3, WNT7B, XRCC4, YAP1, YTHDF3, ZBED3, ZBED4, ZBED6, ZBTB4, ZBTB47, ZCCHC2, ZCWPW1, ZER1, ZFP2, ZIC3, ZNF100, ZNF185, ZNF19, ZNF273, ZNF516, ZNF517, ZNF575, ZNF619, ZNF626, ZNF667, ZNF681, ZNF708, ZNF738, ZYX
Column: 41467_2022_35697_MOESM8_ESM.xlsx-Fig_6c-d-Cluster_1_2_genes_L2FC_vs_NT_Note_that_signs_are_matched_by_multiple_cluster_2_gene_expression_fold_changes_by_-1

Paper: PMC9834230
